Source: Rummagene, which extracts columns of genes from supplementary tables. Genes are given as human symbols even where the study used another organism, and not in the table's order.

Genes (5): SLC45A2, CSN2, MOCOS, MITF, LRP4
Column: 12864_2020_6446_MOESM4_ESM.xlsx-Sheet1-Unnamed_5
Caption: traits in cattle from the OMIA database to analyze if they segregate among the **4**  Additional file 4: OMIA variants detected in OB. Six OMIA variants detected in 49 sequenced OB animals with their respective frequency and information

Paper: PMC6950892
